Paper: PMC3428657
Gene lists read by software from the paper's tables and supplementary files (Rummagene). Names were converted to human gene symbols, whatever the organism studied; row order is not kept.

Column: 1471-2164-13-306-S4.doc-0-Genes
Caption: The results indicated that GHR is involved in the JAK-STAT signaling pathway (Additional file **4**)  Additional file 4Figure S1. The JAK-STAT signaling pathway with GHR gene involved in KEGG links the genome information with gene function. The pathway includes 111 genes in total  Click here for file
Genes (9): GHR IGF2BP3 IRS1 JAK2 LEPR MYOD1 PPARA SOCS3 STAT3
